Paper: PMC11063049
Gene lists read by software from the paper's tables and supplementary files (Rummagene). Names were converted to human gene symbols, whatever the organism studied; row order is not kept.

Column: 41467_2024_48124_MOESM7_ESM.xlsx-Supplemental_Data_4-Unnamed_5
Genes (45): AMFR, ANKRD35, AP4M1, ARHGAP18, BRD8, BTN3A2, CBX2, CDKN2A, DGCR8, DHPS, DOCK5, EIF3A, ELOVL7, FBXW9, GRIN2C, GYG1, HMOX2, KDM4C, LATS1, LMNB1, MRPL38, MSANTD3, MYC, NMRAL1, NUP153, PCGF3, PGD, PREX1, PRICKLE1, RBM43, RMI2, RNASET2, RPP30, RPS23, SF3B3, SOFU1, TAF6, TMEM167A, TNFRSF17, TNNI3, UBAC2, VRK3, VSIR, WHRN, ZNF107

Column: 41467_2024_48124_MOESM8_ESM.xlsx-Supplementary_Data_5-Unnamed_24
Genes (319): ABAT, ACO1, ACTN4, ACYP2, ADAM22, ADAP1, ADCY4, ADNP, ADSS2, AHRR, AKAP10, AMFR, AP4M1, ARHGAP18, ARID3B, ASB2, ASPG, ATOH8, ATP10B, ATP13A4, ATP6V0E2, B3GNT5, B4GALT1, BAIAP2L2, BBS9, BEND3, BTN2A2, BTN3A2, C4BPA, C4BPB, CACUL1, CAPN12, CCNL1, CCSER2, CCT2, CD226, CD300E, CD300LD, CDC25C, CDIP1, CDK15, CEP43, CFH, CLDN1, CLDN11, CLDN16, CLEC16A, CLOCK, COL4A2, COPS6, COX19, CPLX1, CPLX3, CSH2, CSRP2, CST3, CST9, CSTB, CXCL1, CYGB, CYP11A1, CYP11B1, DDC, DDI1, DDR1, DDX25, DEFB123, DEFB124, DGCR8, DHFR, DHH, DHPS, DHX9, DLG5, DNAAF3, DNAJA3, DOCK5, DPYSL3, DUSP23, ECI1, ECM2, EDN3, EDRF1, EED, EFCAB6, EFNA2, EGR1, EIF3J, ELOVL7, ENTPD3, ERCC8, ETF1, EXOC3, EXTL1, FAM135A, FBXW9, FGFBP3, FGFR3, FIGNL1, FLT3LG, FRAS1, FRMD5, FZD4, GATM, GBP1, GBP2, GEN1, GFRA3, GLDC, GLYAT, GML, GNLY, GNS, GPR18, GPR183, GSDMC, GSTZ1, GTF2B, GTF3A, GUF1, H4C8, HECA, HERC1, HIKESHI, HK1, HLA-DQA1, HLA-DQA2, HMOX2, HNRNPH1, HOMER1, HPGDS, HSPB8, HTR7, IL13, IL18BP, IL20RA, IRF6, ITGA10, ITGB1, ITIH2, KATNA1, KCNA4, KDM4C, KEL, KIF13A, KIN, KRTAP19-7, KRTAP24-1, KYAT3, LAMP3, LATS1, LDLR, LIG4, LIPC, LIPF, LIPK, LIPN, LRRC10, LTB4R, LYPD2, LYPD6B, MAP3K3, MAT2A, MBL2, MCMDC2, MDM2, MGMT, MINDY4, MMADHC, MMP17, MMP21, MRPL38, MSGN1, MTIF3, NDUFAF2, NDUFS7, NFYB, NGB, NMRAL1, NMT2, NR1I2, OPA1, OR8U1, OR8U3, OTUD3, PABPC1L, PAFAH2, PCGF3, PCMT1, PDCL2, PDGFRL, PDXK, PF4V1, PGD, PIAS3, PIK3R4, PILRA, PILRB, PKD1L1, PNPLA5, PRLHR, PRSS23, PSKH2, PTGER3, PTPRE, PVRIG, RAD50, RASSF2, RASSF3, RASSF4, RBM20, RGR, RGS18, RHBDF2, RIGI, RIPOR2, RNASET2, RNF113B, RNF121, RNPS1, RPL13A, RPL14, RPL39L, RPP30, RPS23, RPS6KA2, RTTN, S1PR1, SCD5, SDHAF4, SEMA7A, SERINC5, SERPINA3, SETMAR, SFSWAP, SGK3, SGPP1, SGSM1, SH2D6, SHCBP1L, SIGLEC11, SLC16A8, SLC5A12, SLC7A14, SLC9A3, SLCO1B1, SLCO4C1, SLURP1, SMAP1, SMARCD2, SMC3, SMPDL3B, SMU1, SNTG1, SNTG2, SPACA7, SPC24, SPDYE3, SPRR1A, SPRR4, SPTSSA, SSH2, ST18, ST6GAL2, STMN1, STYK1, SULT4A1, SUMF1, TACC3, TACR2, TBC1D16, TBC1D21, TDRD9, TENT2, TEX10, TEX14, TINAG, TLE1, TLR1, TLR10, TMC1, TMEFF1, TMEM117, TNFRSF17, TNKS2, TNNI3, TNPO2, TOMM34, TRMT2A, TSC22D4, TSHB, TSPAN18, TSPAN2, TXNRD1, ULK2, UNC13D, UNK, USP25, VARS2, VRK3, WBP2, WHRN, WNK2, XKR8, YBX3, ZDHHC17, ZDHHC8, ZFPM2, ZKSCAN1, ZNF107, ZNF138, ZNF473, ZNF669, ZNF670, ZNF680, ZNF831, ZNF862, ZP4, ZSCAN21

Column: 41467_2024_48124_MOESM9_ESM.xlsx-Supplementary_Data_6-Unnamed_16
Genes (40): ANKRD35, AP4M1, ARHGAP18, BRD8, BTN3A2, CBX2, CDKN2A, DHPS, DOCK5, EDRF1, EIF3A, ELOVL7, FBXW9, FCRL6, GRIN2C, KIF5C, LATS1, LHPP, LMNB1, MBL2, MYC, NMRAL1, NUP153, PREX1, PRICKLE1, RBM43, RMI2, RNASET2, RPP30, RPS23, RTTN, SF3B3, SOFU1, TAF6, TMEM167A, TNNI3, UBAC2, VRK3, VSIR, ZNF107
